Gene lists read by software from the paper's tables and supplementary files (Rummagene). Names were converted to human gene symbols, whatever the organism studied; row order is not kept.

Genes (700): PRPF39 LPP CPLANE1 ITPR2 TENT5C TANC2 LRBA ATP2B4 CD96 ANXA5 CD226 ATP2B1 MED13 ADAM10 RALGAPB CLASP2 ARHGAP26 ZNF518A INVS IFI30 PREX1 LPGAT1 BBS9 BAZ2B TTC17 RFX7 SP140 MEF2A DGKH TSPAN5 MBTD1 ANK3 SRBD1 IL18R1 PPP3CA ASAP1 MCTP2 VPS13B SGMS1 MYO1F TGFBR3 SENP7 STXBP5 DIS3L2 TBC1D19 BABAM2 STK38 NLK SEC24D TFCP2 WWP1 AOAH OSBPL3 SNX25 TPK1 DIPK1A SLC4A7 UBR1 PKN2 GSAP WDR7 USP47 PBX3 PRIM2 RFTN1 RNF38 CLTC SLC35F1 FYN SHLD2 SLMAP IFI16 TMEM131L KDM4C NEDD9 MIB1 S100A8 ATG7 SEL1L3 PPP6R3 TAFA1 SP100 KMT2C HIVEP3 DENND4C PRKX ZRANB3 MYBL1 USP24 KDM6A CCDC91 MAP2K5 EFR3A PHACTR4 NEK7 SMG6 DIP2A HERC2 TCF20 DENND4A PATJ AGTPBP1 FOSL2 ANTXR2 DTHD1 MAML2 H1-2 GIGYF2 RAD51B UBR5 SCMH1 INPP5D USP25 CD58 RABGAP1 PTPN4 MAP3K8 TOX DOCK9 KIF13B KCNQ5 PIP4K2A PLCB1 CARD11 FAM120B SKIC3 CX3CR1 WRN MYO5A ANKRD36B ATXN1 TBC1D22A VPS53 PRR14L PDE4D GLCCI1 SYTL2 EHBP1 FAM168A H4C3 VTI1A RFX3 MACF1 ASH1L ADAM19 ADIPOR2 PCNT PTPRM TRPM7 PLEKHA2 GNLY SRPK2 CEP192 GPCPD1 ATP2C1 RRAS2 RNF169 NPC1 TANK PFKFB3 RAP1GDS1 CCL4 TBK1 CLOCK FNDC3A SPECC1L STAU2 EPSTI1 DENND1A RNF34 AKAP13 ALMS1 PHTF2 ZEB1 METTL15 ANXA1 SIDT1 ACSL4 PIK3R5 TMEM135 SLC39A11 TULP4 FCHSD2 HERC3 HEATR5B PAN3 CELF2 ARHGAP35 PPP1R16B TRIM33 PTGDR MBNL1 AOPEP GMDS PRKCQ TMEM181 PITPNC1 SPIDR DYM BTBD10 FBXO11 CDC14A USP3 AHNAK CRACR2A VPS50 ELP4 RAB11FIP1 ZNG1E R3HCC1L MAN1A1 GAS7 TXNRD1 FBXW11 ZDHHC20 MSI2 RIGI SETD2 SCAPER CDK8 ERC1 ARHGAP15 ANO6 LPCAT1 IQGAP1 GPHRB THADA GSK3B SCFD2 MKLN1 ARFGEF1 ZBTB20 FAAH2 ATP11A CAST PRKCB LYZ C2CD5 CUL3 HECTD4 L3MBTL3 PCNX1 RAB3GAP2 SUMF1 SBF2 ANKRD36 ITPR1 CDK19 PACSIN2 GAREM1 WDR44 CEP128 ZEB2 STAT4 TMEM117 MT2A SLC10A7 SYNE1 FKBP5 TRAPPC10 ROCK2 EXOC2 SMCHD1 HLCS CLIP4 PAM ZNF780B RALGAPA1 MAP3K4 LOC102724023 PZP ARL15 NBAS PHACTR2 FARS2 ST6GAL1 PPM1L ARHGAP25 CR1 BCAS3 KLF12 NCOA6 TNRC6A AGPAT4 PCM1 EIF4G3 ARAP2 SLCO3A1 DOCK10 RERE RORA THEMIS ULK4 VPS37B AHCYL2 SLFN12L SNRPD3 MSH3 NSF PCNX2 ELMO1 REEP3 SCFD1 CCDC200 TET2 NSMCE2 RASA2 WDFY2 DOCK2 SKAP2 CAMKMT RASA3 TAF1 ANKRD36C HDAC8 COG5 GOLGA4 AP4E1 SMC4 GPR171 MAP3K1 CST3 TCF12 RUNX3 STIM1 APOO UTRN ZNF638 CDK5RAP2 CAMK2D TBCK HUWE1 CERT1 SETX PTPRJ UBR2 VCAN TAOK3 ZCCHC7 KLRD1 FRY PLCL2 FRYL NBPF26 MTFR1 NSD2 CHST11 FUT8 PARP14 SH2D2A ERBIN TUT7 ATRN FAF1 A2M PARG JAK2 DPYD ST8SIA4 FTO MBNL2 ANKRD44 RAPGEF1 HERC4 ATP10A CRYBG1 FMN1 DIP2B COP1 ESR2 KIAA1328 VPS13D PTBP2 SHOC2 MAP3K5 EXOC4 DDX60L XYLT1 TTN RAPGEF2 C1orf21 ATF7IP VRK2 PTPRC CNOT6L ARB2A ATOSA GOLGB1 PDSS2 POU2F1 PDGFD NFAT5 TLK2 AMBRA1 MAP2K4 SIPA1L1 SLAMF7 STEAP1B WWOX JMJD1C XPR1 PARP4 TYROBP SRGAP2B EXOC6 HERC1 FAM13A MTSS1 SNX14 DOCK8 RNF213 RELCH PELI2 VCL H2AC17 PHF21A VAV3 RASGRF2 RB1 PLCG2 CCL5 CHD9 XPO7 ECPAS DISC1 ABTB3 TEX14 U2AF1 TNKS PRDM1 TMEM156 CSNK1G3 TASOR2 PCCA ARID2 BMAL1 KLHL5 EPHA4 DYRK1A STK39 S100A9 PTPN12 UMAD1 RPTOR PTPN22 GPHN CREM PLEKHA7 SNX13 YES1 FOXJ3 AKT3 IKZF2 SCLT1 CDC42SE2 MGA ITGB1 JARID2 FCRL3 SRGAP2 NIBAN1 WDR70 ZNF407 SKAP1 GPRIN3 USP34 ITGA4 MAP4 HDAC4 BTRC STAG1 XRN1 FAR1 SENP5 ITGAM TBL1X PIK3C2A S100A4 SEC22A RBFOX2 ABHD17B MICAL2 ANKRD17 H1-4 CMIP BLTP1 SIK3 PLEK VWA8 CCDC7 NCOA1 IQGAP2 EXT1 ITCH PEAK1 METRNL TOP2B UBA6 DZIP3 ANKRD28 SYNE2 ITFG1 GRK5 RAB8B GAB3 MTAP LRRC37A2 NF1 DOCK11 BOLA2 TDRD3 PIBF1 NAA50 TMCC1 RAP1GAP2 SERINC5 AUTS2 FBXL17 SHPRH USP9X CEP85L FCGR3A JAZF1 PUM2 ATAD2B TRANK1 FBXW7 TRIP12 TRAPPC9 MAP4K5 SOS2 LRCH1 RNGTT BRAF UVRAG ANKIB1 BICRAL SAMSN1 ZNF831 PYHIN1 TBL1XR1 PHKB PDE3B PIK3CA HLA-DRB5 TBC1D5 PRKCE KLHL20 UBR3 IMMP2L CEBPD ZHX2 RNF111 CROCC DTNB KANSL1L FIRRM RALGPS2 LDLRAD4 H2BC5 COMMD10 USP28 INPP4B MYO9A BIRC6 SNTB1 MGAT5 NME7 BTBD9 RALGAPA2 TRERF1 AP3B1 PPP2R2B RABGEF1 LRRC8C CASK ZBTB16 SAMD3 VPS54 LYN FOXN3 NCALD PIK3AP1 MAPK8 WDPCP SMC6 SYTL3 SMYD3 TNIK EPS15 ATR TUT4 KLRC1 PARP8 VPS41 JAKMIP2 H1-3 CMSS1 UBE3C ADGRG5 SUPT3H FOCAD VPS8 IL12RB2 RHBDD1 ATP9B SLC9A9 PICALM RASA1 DOP1A FNDC3B BACH2 NCOA7 EML4 FKBP2 MCM9 ANKUB1 QTMAN SFMBT2 CST7 CLASP1 CCSER2 R3HDM1 ZMYM2 ARID5B AUH TMEM131 ITSN2 BRWD3 DLG1 MAPK14 MYCBP2 RUNX1 PPP1R12B LYST MON2 ARID1B DENND1B ATP8A1 EXOC6B ARHGAP10 CWF19L2 C11orf65 ZSWIM6 GNG2 CDKAL1 MAN1A2 INKA2 SSH2 GBF1 NCOA2 MED13L ADK TBC1D32 CBLB VPS13C SLAMF6 RNF19A NIPBL PTPRCAP KIAA0825 HIVEP2 PDS5B PACS1 TNRC6B USP32 OOEP PRKCH ATP11B SLC60A2 MCPH1 SOS1 CEMIP2 AFG2A ZNF600 KAT2B CYRIA SEC24B FAR2 RICTOR HELZ DIAPH2 PPFIA1 UST HYCC1 SEC14L1 GLIPR2 GZMK MPP7 LCORL ASCC3 CCDC146 MFSD6 DNAJC1 CATSPERB MBD5 ZNF654 RABGAP1L TENM1 ZFAND3
Column: 41392_2023_1641_MOESM5_ESM.xls-Sheet_2-names
Caption: analysis. Among the differentially expressed genes (DEGs) in T cells, 780, 908, 119 and 1**4**  Supplementary Table 4

Genes (928): VPS13B SRGAP2 MEF2A KLRG1 YWHAE HDLBP H2AC14 SPCS3 SRGAP2B TMEM167A CLASP1 YAF2 PPM1L SOS1 HMGB2 AP1G1 DOCK2 TBL1X PPP1R21 RAB8B KATNAL1 H4C3 CASK RSRC1 SCFD2 FGFBP2 EIF3J RBL1 SMC6 USP9Y CTSW H1-3 NCOR2 TRIP12 CD226 ARB2A PDSS2 TET2 NCOA1 EIF2AK2 PDGFD KLRD1 NAIP MYO5A OAS1 TLK2 SPATS2L IFI44L FRY HECTD4 FIRRM SLF1 U2AF1 SYTL2 H2AC11 RIPK1 PPP1R16B SCLT1 TMEM131 BAZ1B NAA38 GSAP TESC SEC61G CST7 RUNX1 PDS5B SRGN DTL STK39 PSMA5 XPR1 GPRIN3 RFX3 VPS50 NRF1 MBD5 PRDX3 CYRIB RAD51B PFN1 UTY H2AC12 CDCA7 CCDC91 CEP78 SLAMF7 CD302 BTBD9 PSMB3 ACTB BCAS3 TPK1 YWHAQ MYH9 SENP5 FNDC3A RABGAP1 AFG2A FNDC3B TK1 ZEB1 LYN PCNX1 MCTP2 ARHGAP35 HERC4 ASPM MAP4 UBR2 MAP3K5 CEP128 SLC25A12 YWHAH RASA2 LAG3 CAPN2 KMT2C EFR3A RABGAP1L BBS9 LCORL JAZF1 PHF21A WDR70 VPS13C RRM2 TMCC1 POLR2L CAB39 HELZ NSF ARFGEF1 BACH1 CDK19 TXNDC17 UMAD1 DECR1 TBC1D22A PCNT CUL3 GMDS IFI30 CCR5 PDE4D ERN1 PLEK TLN1 ACAA2 SEC61B UTRN SLC25A24 FBXO11 SMG6 MKI67 AGTPBP1 GZMB ITPR2 ISG15 DOCK5 KIF13B ACTG1 S100A12 UBR1 ITCH AUH SLFN12L RRBP1 GPHN TYMS SEC24B EXOC2 FBXO6 PTS SLC4A7 NDUFA3 SCAF8 MAPK1 SLC39A11 H1-2 BMAL1 ARHGAP25 XRN1 RBFOX2 PCM1 JAK2 SSH2 TUT7 RASA3 CCDC167 FYN GK5 PIK3AP1 CPD COP1 TMEM135 HLA-DQB1 PPIP5K2 WWOX TULP4 SMAD3 DDX60 PKN2 TYROBP UBR5 FAF1 MSH3 PIP4K2A GAPDH GBP1 VPS8 FUT8 SRGAP2C A2M SPON2 USP28 INPP5D RNF169 ATP9B MED13L PPIB FBXL17 USP32 VPS13A NBN ZNF831 SEC24D H2AC20 TMEM181 ATP2B1 ARID1B B4GALT5 JAKMIP2 IFI27L2 MAPK14 R3HDM1 HIVEP3 DNAJC3 EHMT1 USP15 THEMIS CHD9 ADAM10 POMP KLRC1 CDC42SE2 TNKS SNTB1 MAP2K4 PLCB1 PLEKHA7 FHIP2A DIS3L2 JARID2 CLIC1 DPYD BABAM2 LBR TUT4 STAG2 KLHL5 AGK CDC14A MT2A RAB27A CERT1 C12orf75 SH3BGRL3 ITFG1 FKBP5 PCNA CD58 E2F3 USP47 NDUFB1 AFF1 PIK3R5 DLG1 PTPN22 CDC42EP3 S100A11 HOPX PRKCH TRAPPC10 FGR RNF34 RAP1GDS1 STIM1 PTPRCAP CENPU CAMK2D SMCHD1 APOBEC3C GOLGB1 ARHGAP15 PTPN11 S100A6 PSMA3 CASP3 SNRPD3 NSD2 DCPS IQGAP2 NEDD9 ACTN4 BLTP1 MT1E NAA50 ANKRD44 INPP4A LYST ALMS1 WDPCP SEC14L1 FCHSD2 CBLB ULK4 KNL1 TAOK3 DOCK11 DENND1B USP34 BIRC6 NIBAN1 SP100 COPB2 AGPAT4 H2AC17 RFX7 CARHSP1 MGAT5 MAP4K5 MED13 NFAT5 FUBP1 AP3B1 OXCT1 LOC102724023 TCF12 FANCI UTS2 CDK2AP2 ZBTB20 CCDC200 HCST VPS13D EXOC4 PREP ANKRD36 SNX10 USP25 ARMH3 EFHD2 GNLY RNGTT COMMD10 UBE3C SLIRP PYCARD GLCCI1 CPNE2 TBL1XR1 CAMKMT KLF12 SUSD1 GOLGA4 COG5 HLA-DMA SEM1 ASAP1 FCN1 SRPK1 BLM BRCA1 S100A10 AP4E1 FBXL20 PPP6R3 ASCC3 ARHGAP18 RC3H1 H1-4 ERBIN MYBL2 LPCAT1 SLC20A1 GPCPD1 AOAH VTI1A H1-5 TEX14 HLA-DPB1 TANK RRM1 STXBP5 MACF1 LY6E MTHFD2 IFT25 CLASP2 RB1 FOXN3 NAA10 CST3 CROCC ADAM17 ITGA4 TXNRD1 AQR GLMN ANKRD17 PPP1R12A OASL NCOA7 MYO1G TBC1D32 H2BC11 ZNF407 TAF1B RDX PPBP PARP4 REEP5 DOP1A ARHGAP10 WWP2 TACC1 AMBRA1 MTSS1 RPTOR GAB3 NPC1 SCFD1 SGMS1 TFEB ANXA5 PPP3R1 RBBP8 SLMAP NEK7 CD96 SPIDR GZMK ABI3 PRR14L IMMP2L SKA2 ANXA2 HERC2 ATAD2 TNIK LCP1 ATP10A ANO6 TMEM131L PSMB9 USP1 MT1X LGALS1 VRK2 N4BP2 CD74 PEX14 FBXW11 PARP8 VPS54 NIN CEP192 OSBPL3 GZMA RNF38 SPTLC2 PAM SMYD3 TNFRSF1B PTPRC DYM PRKDC LPGAT1 HERC1 SETX LDLRAD4 SMC2 CELF2 MFSD6 RNF111 GPR65 CLIC3 SRBD1 MSI2 CDC7 CNTRL MNAT1 SFMBT2 SPPL2A VPS26A TPM4 WDFY2 SETD2 OOEP LYAR ARHGEF3 H2AC6 GAS7 CRIP1 FOCAD WDR7 KCNQ5 IGF2R ZSWIM6 ANTXR2 PUM2 PLCG2 HDAC4 REV3L DIAPH2 ZBTB16 TRAPPC9 RORA SAMD9L CCL4 KLHL20 SKIC3 CYBB LRRFIP1 PTBP3 PLCL2 PTPRJ SHLD2 TOP2A CCDC50 CDKAL1 CLSPN ARHGAP26 PCLAF CPPED1 EMP3 PDE3B PHTF2 PTCH2 TOPBP1 ANXA1 SPECC1L LRBA VAV3 CMSS1 ACSL4 PBRM1 DOCK8 PPIA CAPZA1 TNFSF10 NCOA2 GPATCH8 FAR2 SIPA1L1 CANX ACSL1 PPP4R1 GSK3B CARD11 VMP1 CDK5RAP2 IFI6 AKAP13 UGGT1 VCL LMNB1 SP4 SEPTIN7 HLA-DRA MAN1A1 CENPF RUNX2 CEP85L CWF19L2 MBNL1 TUBA1B PREX1 ATR ATAD5 SYTL3 SYNE2 S100PBP VOPP1 CYBA H3C10 TRIM26 P4HB FOXN2 UPF2 PRKCQ EMB ARL15 PRIM2 MDM2 DDX60L GZMH ZDHHC20 S100A9 CENPE EIF4G3 ESR2 SAR1A HNRNPAB TOP2B PPP1R12B ANK3 MTAP LPP ATP5ME ANKRD36B PPP2R2B MCM4 CTSS AUTS2 DYNLL1 STAG1 SCAPER NCALD CTSC HDAC8 MMS22L CHEK1 CXCR6 GAREM1 GPHRB TGFBR3 PARP14 CXCR3 MNDA FLNA GRAMD1B H2AC13 TRANK1 RAPGEF1 VRK1 SEC22A JPT1 DYRK1A NRDC TSPAN5 RABGEF1 AGPS DENND1A PSMA6 ITGAL ANKRD28 SNX13 HPGD PHKB RRAS2 PTBP2 PARP9 NKG7 SAMSN1 CHST11 EPS15 PLSCR1 MAPKAP1 ATP5MF FARS2 MON2 RALGAPA2 OPA1 R3HCC1L PPFIA1 ROCK1 DYNC1I2 SYAP1 INVS CKS2 PDIA6 SRPK2 LMO4 CSGALNACT2 GMNN TMEM156 HLA-DPA1 ATP2B4 ITGAM PSMD1 EXOC6 CAST WRN NUP98 GLIPR1 MIS18BP1 ANXA4 USP24 INTS7 ATP11A XYLT1 PIBF1 GNG2 FAR1 SMC1A H2BC12 NRGN EHBP1 ERC1 CFL1 UVRAG SIK3 APOO CHCHD3 HIBCH HIGD1A ME2 ATXN7L1 UHRF1 TBK1 ELP3 SLC35F1 C1orf21 CDK11B ELP4 IQGAP1 RNF19A ADK STMN1 MSN EXOC6B ZFAND3 IKZF3 HELLS CCDC47 BTBD10 EIF1AY VPS41 HMGN2 STAU2 CENPP ATAD2B ZEB2 SUPT16H HMGB1 PEAK1 QTMAN TUBB TNRC6A PRKCB NFIL3 MKLN1 MAN1A2 ANKRD36C DIPK1A CD38 TYMP PDXDC1 RAB11FIP1 S100A4 ASCL2 DHFR NT5C2 NBAS NAMPT PSMA4 GYG1 NSMCE2 PRDM1 MCU FKBP2 VCAN MAP3K4 SMG7 SPAG9 LGALS3 LDAH C11orf98 BIRC5 CEMIP2 CDC27 BRD7 TBC1D5 LEO1 ANKIB1 SP140 KIAA1328 NCAPG2 RNF213 S100A8 TBC1D1 MPST SLAMF6 SND1 BARD1 GIGYF2 FAM53B PLXDC2 TOX POLA1 ADIPOR2 ATE1 IFITM2 RASA1 KIF20B PTPRE CENPM CDT1 PRF1 PYHIN1 USP3 DOCK10 ECPAS GLIPR2 NUP153 MCM2 F2R DENND4A PLEKHA2 SLCO3A1 DIAPH1 VWA8 PHACTR2 NSD1 NOP10 UBR3 SMC4 RUNX3 FRYL TUBA1C CYRIA CRYBG1 PTTG1 ATP2C1 HTT SYNE1 ARID2 IFI16 VPS53 CKAP5 CRACR2A TRPM7 NDUFA1 AHNAK GALNT10 MTREX TXN CCDC7 RELCH SLC10A7 VIRMA TPI1 RAB3GAP2 DICER1 FCER1G STEAP1B BICRAL TRERF1 DEK ITGB1 SAMD3 ATXN1 MCM9 CLTC SUMF1 ARAP2 FOXJ3 TPX2 ROMO1 NUDT1 FABP5 SHOC2 RAP1GAP2 LYZ ST8SIA4 ATP11B PAN3 TDRD3 PPP3CA TBCK ATG7 BRAF PTPN12 EZH2 MYO1F PZP CARD16 CEBPD SLC9A9 LRRC8C CD99 SMC3 ADGRG5 COX17 FBXW7 ZNF644 OAS2 PDIA3 APOBEC3G ELMO1 ARPC5L CKLF SUPT3H CCDC14 HLA-DRB1 MX1 SH3KBP1 EPSTI1 NUSAP1 NBPF26 SKAP1 POU2F1 CMIP STAT4 DNAJC1 CCL5 BRIP1 CLINT1 PICALM TRIM33 CX3CR1 LAP3 ZRANB3 MCOLN2 KAT2B HUWE1 TBX21 MCM6 THADA PALM2AKAP2 GBF1 EIF3A MAPK8 CCDC146 UBA6 MCPH1
Column: 41392_2023_1641_MOESM5_ESM.xls-Sheet_3-names
Caption: analysis. Among the differentially expressed genes (DEGs) in T cells, 780, 908, 119 and 1**4**  Supplementary Table 4

Genes (91): VCAN LGALS3 FCER1G HMGB2 DIAPH2 IFI27 FIRRM IFIT3 SLC35F1 MNDA APOO H1-5 WWOX METRNL IFIT1 TYROBP GZMK GZMB IFI44L GNLY NDUFB1 H1-3 LYN JPT1 C11orf98 BAIAP2L1 SNRPD3 GAPDH S100A4 CCDC200 FKBP2 U2AF1 ANXA1 MT2A GAREM1 NCALD BOLA2 CEBPD CCL5 STMN1 S100A9 TEX14 ANXA5 S100A10 MTCP1 SRGAP2 SPATS2L PTCH2 STEAP1B PLEKHA7 HERC5 SIPA1L1 SLFN12L FTH1 GZMA OASL LYZ CST7 RBFOX2 ATP5ME NIBAN1 EPSTI1 H2AC17 PLSCR1 LOC102724023 TBC1D5 OOEP AOAH CST3 LAG3 H4C3 CCL4 SMYD3 IFI30 LGALS1 RFX7 NDUFA3 PTPRCAP CRIP1 SLCO3A1 OAS1 ARL15 FCN1 H1-4 CEMIP2 SYTL3 S100A12 KLRC1 S100A8 ATXN1 SOS1
Column: 41392_2023_1641_MOESM5_ESM.xls-Sheet_4-names
Caption: analysis. Among the differentially expressed genes (DEGs) in T cells, 780, 908, 119 and 1**4**  Supplementary Table 4

Genes (106): CMIP GNLY SEC22A ATXN1 BOLA2 CD302 ELL2 DIAPH2 SPATS2L NIBAN1 RFX7 ZBTB20 CMPK2 WWOX NDUFA3 OAS1 ASAP1 CWF19L2 SLFN12L IMMP2L GABARAPL1 SOS1 CCDC200 ANKUB1 MT2A H2AC17 PTCH2 TSPYL2 IFI44 ATP5ME H4C3 TAFA1 FKBP2 UQCC5 STXBP5 RABGEF1 LDLRAD4 USP9Y CROCC PPP1R16B BCAS3 SNED1 KCNQ5 RAD51B ZNF331 LYZ DIPK1A FAAH2 BTBD9 S100A9 SYTL3 LAG3 U2AF1 FIRRM CRYBG1 LOC102724023 CDKAL1 SNRPD3 SMYD3 CREM IFIT3 NR3C2 S100A8 UPF2 KLHL5 TYMP CEMIP2 FTH1 OASL MPZL3 CMSS1 SLC35F1 PLSCR1 RBFOX2 SIPA1L1 PLEKHA7 HERC5 CARD9 TEX14 IFITM1 NCALD ANK3 APOO IFI6 ABTB3 MTFR1 A2M PZP SLC7A5 METRNL PAM MTCP1 LRRC37A3 GAREM1 IFITM2 PTS STEAP1B OOEP IFIT1 EXOC6B BAIAP2L1 ARL15 FILIP1L IFI44L XYLT1 CSAD
Column: 41392_2023_1641_MOESM5_ESM.xls-Sheet_5-names
Caption: analysis. Among the differentially expressed genes (DEGs) in T cells, 780, 908, 119 and 1**4**  Supplementary Table 4

Genes (147): H2AC14 SPATS2L GAB2 ATXN1 BAIAP2L1 SRGAP2B KCNQ5 LOC102724023 PTCH2 A2M SYTL3 EXOC6B LYZ IFI30 S100A9 DIAPH2 CYSTM1 IFIT1 IFI27 CARD9 FILIP1L H2AC13 TG U2AF1 PPBP CDKL3 DDX47 DIPK1A IFIT2 WWOX OOEP NFIL3 ESR2 CENPP CREM NRGN NIBAN1 CCDC200 FTH1 XYLT1 FCN1 ACSL1 XCL2 RAD51B CEP128 BCL6 STXBP5 SLCO3A1 MTCP1 CEMIP2 OAS1 H1-5 SLFN12L ZNF331 STEAP1B IFI44 H2AC17 AREG ATP5ME SRGAP2 GNLY FXYD1 OASL CSAD LAG3 TANC2 TAFA1 CCL4 FAR2 PAM CST3 NCALD KLHL5 S100A12 ANK3 ANKUB1 CCL3 LYN FAM13A ELL2 PLCG2 CIMAP1B FCER1G IL18R1 ASAP1 DOCK5 NLK SMYD3 BTBD9 CATSPERB FKBP2 ARMH4 S100A8 SIPA1L1 SOS1 MNDA RGPD8 IL12RB2 MT2A NDUFA3 LRRC37A3 GZMB PTPRCAP PLXDC2 SEC22A H3C10 IFIT3 CD302 IMMP2L MTFR1 CYBB C11orf65 HERC5 SLC35F1 GAPDH CMPK2 METRNL GAREM1 ANXA5 ARL15 MPZL3 RSAD2 PTS CRYBG1 APOLD1 SLCO5A1 EXT1 BOLA2 RFX7 PLEKHA7 PZP IFI44L SNED1 UQCC5 RBFOX2 CENPM SNRPD3 CEBPD H4C3 CMSS1 VCAN TEX14 FMN1 APOO FIRRM KIF27 PLSCR1
Column: 41392_2023_1641_MOESM5_ESM.xls-Sheet_6-names
Caption: analysis. Among the differentially expressed genes (DEGs) in T cells, 780, 908, 119 and 1**4**  Supplementary Table 4

Genes (911): RAB11FIP1 ANKRD36 AFG2A AGAP1 IFI30 C11orf65 ZEB1 DTNB CCDC146 DPYD PPP4R1 SLC14A1 PIBF1 UBAP2 FOCAD ULK4 PLXNC1 WDPCP EPSTI1 GIGYF2 CDK19 ATP11A MBNL1 R3HDM1 JMJD1C SLC10A7 FMN1 USP46 SHOC2 CEBPD TMEM131L PCNX2 CAPN2 LPGAT1 GOLGA1 NCOA1 KIF20B FAM53B VPS41 FBXW7 BLTP1 SLC39A11 SFMBT2 FBXO11 TENM1 MAP2K4 FAM13A GOLGB1 ADAM19 ARHGAP35 EHBP1 PLEK MTAP CDK8 EPHA4 TBC1D22A ACACA SYTL2 HERC2 TMEM131 MBNL3 SGMS1 EYA3 FNDC3A SCFD1 SCAPER RAB8B IKZF3 ASAP1 ST8SIA4 CXCR6 CCDC50 PTPN4 JAK2 HIVEP3 HPGD ZNG1E UMAD1 ITPR1 YES1 NFIL3 CCL5 BRAF SLC25A24 WDFY2 PDGFD TCF12 BACH1 PDE4D SHLD2 CSNK1G1 S100A4 ARFIP1 ATP2B4 ANKRD36B DOP1A INTS7 MIS18BP1 DOCK10 SOCS4 GZMK PDSS2 NBAS ARAP2 POU2F1 SND1 MMS22L MICAL2 TET3 MAP4K5 SPON2 ITCH SP100 COG6 CYBB RAB3GAP2 PTPN12 QTMAN ADIPOR2 KLHL20 H1-3 DIS3L2 AMBRA1 ZNF518A NME7 ANKRD17 XPO7 GLCCI1 SENP5 TRAPPC10 PLCB1 CD96 RHBDD1 RUNX2 ERN1 LRRC37A2 SKIC3 CNOT6L SLC38A9 CCDC91 PPP3CA LYN MBD5 ZNF831 HIBCH CRIP1 AGTPBP1 NEK1 SUPT3H DIAPH2 GOLGA4 PPP1R21 PUM2 PPP2R2B RELCH UBR5 ARMH4 SCFD2 AOAH EZH2 PPP1R12B FYCO1 PYHIN1 CYRIB DOCK8 SIPA1L1 NUP98 RRAS2 SIDT1 WWP2 LDAH SOS1 CREM CASK ECPAS ENOX2 MAPK14 ATP9B FBXL17 SH3KBP1 GPATCH2 SMYD3 BBS9 USP28 SIK3 PCLAF LGALS3 PLSCR1 VCAN GAPDH NCBP1 THUMPD2 LRRC37A3 VPS37B GSAP TBX21 RRBP1 PACSIN2 NPC1 DNAJC1 SNX13 RICTOR DNAJC13 UTRN GZMB WDR70 NT5C2 SNX14 ZFAND3 ADK FRS2 MYO5A VPS50 STK39 RAPGEF2 RBBP8 KLRD1 TOX USP9X KDM6A MAP3K4 UST ZBTB20 TNKS MTCP1 H2AC17 GPD2 CKS2 MIB1 RRM2 PTS FCHSD2 MYO9A SCMH1 TRAPPC9 TRERF1 STEAP1B C11orf98 INSYN2B GPHN USP32 CST7 B4GALT5 ABL1 LRCH1 IL12RB2 KIF13B TMEM62 ANXA5 RFX7 FAM168A FCGR3A NCOA7 CDC42SE2 ATF7IP CUL3 MGAT5 TBL1X HLCS PRDM1 OASL PHACTR2 EXOC6B ELP4 TESC H2AC14 FAR2 TAOK3 NRF1 SLC60A2 RNGTT RNF19A CAMKMT TEX14 ITSN2 FIRRM RASA2 C12orf75 KIAA0232 H2AC6 PRPF39 HERC3 VCL BMAL1 ARB2A BLM LPCAT1 KANSL1L INKA2 LYST KATNAL1 VTI1A RB1 ACTN4 PPP6R3 HLA-DRA H2BC11 PRKCE MAN1A2 TSTD3P HDAC9 PPM1L PREP ZRANB3 PELI2 CROCC AHI1 ELL2 MON2 ATP11B POLA1 OAS1 DGKH GSK3B UTY VPS13D ABTB3 ATRN ADAM10 TBK1 LCP1 H3C10 AKT3 H4C5 PCM1 VPS8 ANKRD28 MACF1 AGPS LDLRAD4 ALMS1 MSI2 SETD2 PIP4K2A SYNE1 CPLANE1 SYNE2 SPAG9 ERMP1 SEC22A IKZF2 KAT2B EFR3A PZP SLC9A9 PARP4 KLRC1 MYO1F CD226 XKR6 CLIC3 DDX60L RASGRF2 HIVEP2 SMG6 H2BC5 CEP85L UGGT1 NRGN STIM1 DZIP3 CD302 GMDS RNF111 KIF21A FAR1 RABGAP1 USP47 MTMR12 DENND1B RNF169 H2AC12 TRIP12 SIMC1 TENT5C ERC1 ZFYVE16 CAST CRACR2A TBC1D32 CHD9 SLMAP MTSS1 TRIM33 BTRC PTPN22 HEATR5B STAT4 PALM2AKAP2 DLG1 MAP4 RUNX1 ZDHHC13 PKN2 EIF4G3 ADAM17 LCORL KLF12 ATXN1 C1orf21 RUNX3 HLA-DRB1 ASH1L SLCO3A1 SAMSN1 FANCI MYH9 HDAC4 HIGD1A TOP2B DENND1A GLMN CDKAL1 PTPRC CST3 PFKFB3 MSH3 FLNA EXT1 PIK3AP1 GAS7 GPR171 MFSD6 CEP192 SRGAP2 DISC1 VIRMA MBTD1 SMAD3 USP15 ARFGEF1 RBFOX2 SAMD3 SRPK2 TANC2 CSNK1G3 MAP3K5 PIK3R5 MAPK8 MCOLN2 CYRIA TMEM156 ATR ARID2 TOPBP1 S100A8 BCAS3 CCR5 PTPRCAP GNG2 ANKRD36C STX7 SSH2 LGALS1 ANKRD44 ARHGAP18 RBL1 TASOR2 PLCG2 H4C3 CX3CR1 DDX60 RNF34 SUMF1 SNTB1 SEC24B CHST11 RIC8B CD74 AHNAK XPR1 JARID2 PEAK1 SMC6 RABGAP1L PRF1 INVS TULP4 PDE3B GBF1 PAM TTC17 SCLT1 ACSL1 MAP2K5 MEF2A FAF1 TBCK BTBD9 TDRD3 BARD1 MAN1A1 CEMIP2 ATAD5 ZNF600 MINDY3 RAP1GAP2 SLF1 PRKCQ DENND4A CCDC200 METTL15 SMC4 PLEKHA7 FAM120B MTFR1 FYN FHIP2A TYROBP BAZ2B HDAC8 GBP1 NSMCE2 PCNT ZDHHC20 EXOC6 PTCH2 IL18RAP HELLS FARS2 LMNB1 PHTF2 NFAT5 PHF21A CLASP1 TBC1D5 HERC4 TXNDC17 CDC14A ASCC3 MYBL1 CRADD ATXN7L1 VRK2 ITGA4 HECTD4 TXNDC16 ZNF611 TXNRD1 FCER1G NBPF26 CLSPN MCM9 PRKCH PIK3C2A CAMK2D HYCC1 PTBP2 GPRIN3 S100A11 MCU ANKIB1 STXBP5 ZSWIM6 U2AF1 RAP1GDS1 EPS15 REV3L RASA1 UBA6 RAB27A DICER1 L3MBTL3 PHKB CWF19L2 APOO LAG3 AOPEP VAV3 ACTB RDX SNRPD3 SRGN TUBA1B MTMR2 ADGRG5 ARHGAP15 STAG2 TSC22D1 PAN3 CATSPERB BOLA2 PCNX1 SYTL3 TMCC1 DYRK1A PBX3 XRN1 NEDD9 NCAPG2 PARG HTT RASA3 TBC1D19 PTPRJ TLN1 TGFBR3 FOXN3 PARP14 CDC7 PATJ RORA WDR44 PPP1R16B ATG7 CD58 CKAP5 NLK PRKCB PRR14L FGR PICALM CD38 OOEP CLOCK NCALD DOCK11 C2CD5 TUT7 GPCPD1 S100A9 PRIM2 TANK ZNF407 JAKMIP2 FTO MKLN1 FKBP2 RNF38 TRPS1 ATP8A1 TAF1 SPECC1L TPK1 IQGAP1 FUT8 EPG5 STAG1 USP34 YPEL1 VWA8 ZNF654 CARD11 RTTN PEX14 NCOA6 GNLY CLTC THEMIS ANK3 UBR1 SYK COG5 ITPR2 NCOA2 GPHRB H1-2 ARID1B GALC ITGB1 NSF PREX1 H2AC11 KLHL5 MED13 SLC4A7 GLIPR2 MED13L FBXL20 HIP1 SETX AKAP13 UBE3C COP1 ANTXR2 ESR2 CLIC1 RFX3 GALNT10 USP25 FKBP5 KMT2C NAIP YWHAE GZMH ATAD2 FBXW11 ANKUB1 WDR7 EXOC4 IQGAP2 BTBD10 ITGAM RAD51B BABAM2 SNX25 IMMP2L ANKS1A BIRC6 TFCP2 GAREM1 SLAMF6 BRWD3 TLK2 VPS53 CENPP VPS13B KDM4C GPATCH8 ATAD2B SEL1L3 TYW1B IGF2R R3HCC1L ACSL4 FNDC3B SLAMF7 HUWE1 SLC35F1 CBLB AGPAT4 DOCK5 MKI67 LOC102724023 LRRC8C CCDC18 H1-4 IFITM2 SERINC5 HERC6 NDUFAF6 VPS13C SBF2 SRGAP2B MTMR3 WWOX UVRAG USP3 RPTOR PPFIA1 SMCHD1 WWP1 SP140 MNDA LRBA MAP3K8 SPOPL TTLL5 H2AC13 FOXJ3 KIAA1328 TUT4 USP24 ERBIN CEP78 RALGAPA2 TYMS JAZF1 ROCK1 NIBAN1 THADA STK38 ELMO1 KCNQ5 ARMH3 FABP5 DYM H1-5 ST6GAL1 ZNF644 PARP8 SPATS2L RNF213 ROCK2 GALK2 ARHGAP26 DOCK2 CERT1 PPIP5K2 HELZ CCDC7 NAMPT F2R BICRAL SPIDR JPT1 EML4 GAB3 SPTLC2 TBL1XR1 PIK3CA VPS54 AUH INPP4B ZHX2 TET2 MPZL3 NEK7 CELF2 UBR2 OSBPL3 PDS5B STRN3 DENND4C UPF2 SEC14L1 ANXA4 FRYL TVP23C GZMA DTHD1 IFI16 SLC20A2 GALNT7 RABGEF1 SLFN12L SRBD1 ZEB2 SUSD1 TIAM2 TANGO6 MAP4K3 DOCK9 XYLT1 CCL4 YAF2 SRGAP2C PTPRM PLXDC2 AP4E1 PCCA CRYBG1 NSD2 TAFA1 DIP2B HERC1 S100A12 LYZ ARL15 TMEM181 LPP ATP10A TPM4 CBR4 MCPH1 ATP2B1 GRK5 H2AC20 PHACTR4 ANO6 CLASP2 A2M NKG7 ABHD17B IDE AP3B1 PLEKHA2 TSPAN5 TMEM135 UBR3 OXCT1 ITFG1 MTHFD2 RAPGEF1 KIF1B HNRNPAB SLC35D1 FCN1 ARHGAP10 SKAP1 SKAP2 IL18R1 H2BC12 TRPM7 DIPK1A PDZD8 ELF4 TNRC6A TCF20 TBXAS1 INPP5D EXOC2 ZBTB16 NF1 KIAA0825 CCSER2 TMEM117 ANXA1 ATP2C1 CDK5RAP2 SEC24D ARHGEF3 RERE AHCYL2 IFI44L PLCL2 ARHGAP25 MT2A MCTP2 STAU2 CMSS1 CEP128 COMMD10 NAA50 TRANK1 WRN TNIK CMIP AUTS2 FRY MBNL2
Column: 41392_2023_1641_MOESM5_ESM.xls-Sheet_7-names
Caption: analysis. Among the differentially expressed genes (DEGs) in T cells, 780, 908, 119 and 1**4**  Supplementary Table 4

Genes (1213): SASH1 MYOF PHC3 PACSIN2 OSBPL9 ASH1L TXNRD1 FBXO34 XRN1 PTPRA BTN3A2 FNIP1 MBD5 THBS1 PLXNC1 GATAD2B FOXJ3 RPTOR DMXL2 DIAPH2 CROCC TBK1 ARMH3 AHNAK ATP5MK MYO9A MAML3 FBXO11 KIAA0232 IRS2 CDK19 AUH MTREX RAB12 RAD51B UIMC1 RARS2 USP9X LBR DAPK1 SLC38A9 HIPK2 EXT1 DENND1B KYNU RNPC3 R3HCC1L WDFY4 ELF2 TRPS1 PCNX1 PDE8A MSH3 FAM168A C11orf98 RABGEF1 STX7 YTHDC2 KAT6A INTS8 SWAP70 SPTBN1 PRKCB PPP1R21 XPO1 SNRPD3 CEMIP2 RAB8B LDLRAD3 FAM135A VIRMA HERC3 JAZF1 RBM47 RB1CC1 PHACTR2 FUBP1 DENND4C MTMR3 SENP6 IFITM2 TMIGD3 NCOA7 NCOA6 GLT1D1 IPCEF1 UBE4B TRAK1 APC TLK2 LSM14A ZDHHC20 KCNE1 SMCHD1 LRRK2 CELF2 SCAF4 BRWD3 ST6GAL1 LPCAT2 ADAM17 PIK3CD ABCC1 ATP10D ARHGAP26 GBE1 STAG2 SNX9 DPYD FBXW7 BBS9 VPS53 ZNF654 ATRN C3AR1 RNASE1 MEF2C ATF7IP FCHO2 RLF MTSS1 SNX13 GIGYF2 PRKAG2 NOTCH2NLB TAF2 COP1 BBX TOP1 ACAP2 DGKD RELCH MCTP1 EFR3A MGAT5 PPP3R1 HIVEP1 IFITM3 TBC1D5 WDR43 PHF3 ACSL4 ATG5 CD58 TNKS HYCC1 REPS1 MBNL1 FAM117B SPIDR ZRANB2 PSPC1 TET3 SCAPER RNF13 ADAMTS2 SMURF1 SLC16A7 STK38 PIK3R1 STAU2 CR1 KIAA0319L DNAAF9 KLHL8 STIM2 CEP192 DISC1 P4HA1 VRK2 KDM1B CYP20A1 HERC2 RIC1 UPF2 TNFAIP3 PREP EPB41 CHCHD3 FAR1 MAP2K1 MSR1 CHD1 PACS1 NT5C3A RSRP1 CUL1 BCAS3 ATG7 CLASP2 WDR70 MYO5A CCDC200 DLG1 SRGAP2B ERBIN RERE ATP11A NDUFA1 ADAM19 ITSN1 IFIH1 UHRF2 SPTLC2 RAB2A ASAP1 MIA2 SKAP2 DOCK10 NDUFA3 FBXL17 CAB39 CHST15 TNPO1 GAB1 IL18 SESN1 USP3 SEC62 CEP170 KIAA1958 TCF12 PARG ZBTB20 CBLB KIF2A KDM6A MCPH1 CWF19L2 ATM NSMAF PLCL1 LRRC8D MCM9 SENP7 APBB1IP UBXN2A COX7B ZBTB11 KIDINS220 EVI5 PITPNC1 KMT5B NIN MX1 LMTK2 SMC6 SIGLEC1 ZNF148 RABEP1 TCN2 NUP153 ELF1 VPS13D NSMCE2 SLMAP ANKRD11 SESN3 TENT2 JARID2 HIP1 SUCLG2 PHTF2 PLXDC2 EXOC1 GCNT2 USP34 EHBP1 PLA2G4A TBC1D1 WDR20 GPCPD1 PLBD1 MYH9 RBFOX2 SH3KBP1 CUL3 VAV3 SUFU PHACTR4 TM9SF4 DOP1B USP6NL EVI2A STRN3 TPP2 PEX14 FOXN2 ZCCHC7 PUM1 TBL1X STK17B NDUFB1 MAML2 AHR KIF13B PTK2B ARHGAP25 FBXL20 ATP9B ARHGEF18 ITCH TGFBR2 RNASE6 RASGEF1B AREL1 ZNG1B CLEC16A NBPF12 CSNK1G1 MAP4K4 RAB1A ETNK1 PRKCH PHF21A ANKS1A CPM ARHGAP15 SMYD3 SPECC1L SNRK NUP98 BAZ1A ST8SIA4 ADD3 PICALM ZBTB1 DENND1A ADGRB3 BACH1 BICRAL CPQ RICTOR NRF1 XPO7 CCDC88C MAP3K5 ATRX DHRSX MAN2A1 PLEKHA2 PCSK5 H1-2 FTO MAP4K3 LYZ PTK2 KLHL5 CREB5 STAM2 MT2A MPP7 LYST GRK5 SOS1 ATP5F1E NBAS H2AC20 IFITM1 KLHL24 HMBOX1 AGFG1 LRCH1 ULK4 SAMSN1 ITFG1 CLEC4E NAA15 BLTP1 UBE2E2 ACSL1 PIK3C2A IP6K1 EXOC4 IMMP2L TNRC6B CCDC93 SOS2 AFTPH SLC49A4 PAFAH1B1 SIGLEC9 UBR2 FBXL5 BEST1 VSIG4 KDM7A PIK3CB TRIP12 MAPK8 NLK LMBR1 RALGAPB TMEM135 RNGTT ENOX2 ATXN7L1 CAMK1D RIPK1 RNF19A RANBP9 QKI USP32 CEP85L U2AF1 DOCK8 SDCCAG8 ATP2B1 BACH2 FNDC3B DIPK1A NCOA1 RABGAP1 ETV6 GIMAP4 UBE2K CLEC2D SEMA4D NEDD9 CLIC4 ASCC3 RANBP2 ANKIB1 NR3C1 GPATCH8 DDX60L ATR HERC4 SLC8A1 GATAD2A ATXN2 UBASH3B SRGAP2 CLIP4 RIN2 RFX3 MAP3K2 PTPN1 MYCBP2 MAP3K7 CDK13 ANO6 ZNRF2 SP100 NAMPT NPL NUMB WWP2 EXOC2 PSME4 VTI1A RNF213 BTBD9 TRPM7 TULP4 IQGAP2 FIG4 CDKAL1 DOCK11 PPP1R12B EML4 DNM1L WDR44 ARID5B FNIP2 CEPT1 APOBEC3A NAIP TRIM22 SNTB1 PLEKHM3 PCM1 MEGF9 SLC2A9 IFI44 PLCB1 TMCC1 PIAS1 VCL INPP5D SLC12A6 MARCHF7 HEATR5B OPN3 PPM1L LRBA TNS3 EPG5 PDE4B NCOR2 PIK3CA LRMDA GOLGA4 HELZ IFI44L H1-0 XYLT1 RNASE2 UBR5 TBC1D15 PDE3B RC3H1 PDCD6IP TTC7A KIF13A MBP ASXL2 PAG1 AKAP13 RAB3GAP2 TIAM2 IFI16 PKN2 ATP5MF UBA6 C2CD5 TYW1B FCHSD2 TUT4 CBFA2T2 SPG11 ANKRD12 RNF149 EXOC6 SUMF1 MAP3K7CL PBRM1 VPS26A NRIP1 DOCK2 ATAD2B TFCP2 COG5 FRS2 NFIA PRKCA LYN BRD10 INVS BPTF CPNE8 TNPO3 PLD1 AGPS PRKCE OAS2 WWP1 PPP6R2 PTPN4 KCNQ1 ARID4B RNF38 SCFD2 PARN SGMS2 MCTP2 VPS13B UBR1 GAPVD1 AVL9 PTCH2 MS4A4A MTARC1 EHMT1 TTC17 MBTD1 DCAF6 ATF6 MGA PDS5A DOP1A CYRIA PRIM2 FAM120B BIRC6 LRCH3 GPHN CD52 CSNK1G3 ZNF292 TRAPPC10 SBF2 ABCA1 ARL15 CUL5 GSK3B MON2 IL6ST FKBP2 NOTCH2 SESTD1 AHCYL2 ZMYM4 MS4A4E ZNF516 RALGAPA1 REV3L MAP2K5 MCU PRORP MDM2 SLC44A2 FBXW11 AP1G1 MLLT10 ARSB TMTC2 KANSL1 ATE1 FLT3 FAM13B BCL6 LPP FER BAZ2B USP8 DDX10 TLE4 NR2C2 PBX3 CDK17 ALPK1 SKIC3 RABGAP1L PGGT1B SRP54 KANSL1L EEPD1 DNAJC13 TBXAS1 CASK WASHC2C ZBTB35 NHSL1 SLX4IP R3HDM1 ZSWIM6 ABAT CCNH TIAM1 TUBGCP3 CNOT6L ZNF407 SLC39A11 NSD1 IGF2BP3 INSR KPNA3 CRISPLD2 H4C3 IL1R2 ZNF804A MKLN1 RAP1GDS1 VPS50 SMARCA2 P2RY8 PIK3C3 SIPA1L3 MANBA PSEN1 PARP4 RPRD2 UBE3C CDC42SE2 RIPK2 UBAC2 UBE2W HECTD1 TASOR2 RELL1 PREX1 ARHGEF3 ATOSA S100A8 SYNE1 CPED1 CEP350 PTEN ANKUB1 CWC27 NCOA3 UMAD1 GIMAP7 FMN1 USP15 SERPINB1 IGF1R PDSS2 MAP4 AHCTF1 HERC1 FAM13A ECPAS ABCB7 POLK ANXA1 FKBP5 USP24 CYRIB RALGAPA2 USP47 AMPH ST6GALNAC3 PRDM2 PKP4 MARCHF1 MAP3K1 RNF24 IL1RAP PCNX4 LMBRD1 BANP LOC102724023 RAPGEF6 RASA1 SNX29 RSRC1 CERS6 ZCCHC2 SMG6 CTNNB1 GBF1 KSR1 ATP8A1 ANXA4 HIPK3 MICU1 CHST11 KAT6B SLC9A9 DGKG KLF9 MSI2 VPS54 IFNGR1 ANKHD1 HNRNPA2B1 CPEB4 NFKB1 TAB2 SGK3 IFNGR2 PHF14 SMURF2 SLC25A25 UBE2E1 GPD2 PTPRC APOO LONP2 CREBBP MAPK14 WDR26 NBPF26 TMEM131 DHX9 TBC1D23 SMAD3 RASA3 LCP2 FAF1 AFF1 RESF1 TLN1 MEF2A ITPR1 PAN3 ITSN2 FNDC3A UBAP1 ADK ACTR2 CENPC TRAPPC8 WDPCP ZEB2 ZMYM6 NFX1 EPS15 METTL15 ITPR2 HDAC4 SETX NKG7 ITGA4 GALNT7 PPP4R1 SSH2 RHBDD1 TBL1XR1 PPP2R2A B2M DDIT4 TLR1 PCCA NCOA2 JDP2 HIF1A TBCK SENP5 SPOPL SCAF8 SLC71A2 EPB41L3 LRRFIP2 FGD6 HDAC8 KDM3B TPST1 BMPR2 VMP1 WDR37 DCAF5 ZMYM2 SERINC5 ZBTB16 MTM1 MED13 RAPGEF1 DOCK4 RREB1 FLI1 VPS41 SLC22A15 ARMC8 ARNT TNFSF10 SPATA6 FRYL KLHDC10 CAMK2D LDLRAD4 ARHGAP24 ZNF609 CREB1 PTBP2 TPK1 ELP4 KLHL2 ARFIP1 TRAPPC9 BTBD10 PLAC8 ZNF438 CUX1 CNOT4 SRPK2 TCF7L2 PIP4K2A SLC25A13 CMIP H1-3 SGMS1 DENND4A SLC35F1 FCER1G HECTD4 ABI1 TANGO6 NBEAL1 WDFY2 MIS18BP1 SIPA1L1 RFX7 ROCK1 COPB1 RUNX1 CDC14A ST3GAL1 ALCAM JAK2 KLF7 AFF3 AGTPBP1 CRLF3 PHIP TRIO NT5C2 RCSD1 IL15 PPP6R3 ANO10 RALGPS2 LCORL INPP5A AOAH AKAP9 TEX2 KDM4C SMG1 FHIT LRRC37A2 PLEK TRERF1 PARP8 ITM2B ZNF710 PFKFB3 CSGALNACT2 WASHC4 KDM4B GAB2 WIPF1 RIGI WDR7 FRY DMXL1 UBE2H NLRC4 SPECC1 TET2 TLK1 FYN PDE4D FBN2 ANKFY1 MED13L ERC1 IFI27 RHOT1 CSF2RA USP25 TOP2B ETS2 STK10 ZNG1E AOPEP SLC23A2 ABHD3 MAN1A1 CNTLN ARID2 PUM2 STXBP5 RAB3GAP1 SLCO3A1 EPDR1 FARS2 ANTXR2 CAMKMT RGS18 AP3B1 ARID1B CDC27 DIS3L2 SMG7 SCLT1 SLFN12 ZFAND3 SMAP2 AAK1 CDC42 PIGX ARB2A RAP1GAP2 VWA8 MAP3K8 FAR2 UTRN EPSTI1 TXNIP ZMYND8 CSAD NDUFAF2 ARFGEF2 SUSD1 FOXN3 CNTRL BABAM2 H1-4 PDS5B PPP2R5C STAG1 CD55 BTBD7 DCTN4 RUFY3 WTAP CDK14 CDYL BRAF HDAC9 TYW1 TEX14 VAV2 STK39 KLHL20 XPO4 CPEB3 CD53 KMT2C IQGAP1 PPM1B SCFD1 SNX14 SETD5 CD83 CLASP1 TNRC6A NFATC3 FNBP1 ARIH1 GIMAP8 LRRFIP1 ADAM10 SYK RFX2 WWOX PHKB BMP2K VPS13C PPP1R12A RIPOR2 E2F3 CERT1 TAOK1 PELI2 PELI1 OPA1 LIPA FOXP1 PEAK1 DGLUCY OAS1 PDE7A LCOR ANKRD17 DYSF INPP4A PTPN12 ZNF638 PPP3CA GSAP AKAP10 GNG2 ZNF644 SVIL STEAP1B IRAK3 TAOK3 TMEM131L EXOC6B IGF2R PIK3R5 OOEP NCOR1 CHD2 MACF1 TBC1D22A UVRAG CYTH1 SYNJ1 ATP5ME TUT7 NSF GRK3 GIMAP5 ATXN1 AGO3 STK3 DOCK5 MAP2K4 RB1 KIF1B MNDA GTF2F2 CDR2 DIP2B FBXO38 ABR TBC1D8 ATP8B4 TNFSF8 CCDC91 GMDS RAPGEF2 SNAPC3 OXR1 VPS8 PIBF1 SRGAP2C RASA2 SUSD6 LY86 NF1 ATP2C1 CA5B CRYBG1 EYA3 COX6C EPC2 GAS7 SAMHD1 TP53BP2 JMJD1C CNST AP4E1 PPP2R5E KAT2B PPWD1 YTHDC1 UBR3 ACSL3 SETD2 RNF111 XPR1 SLC36A4 EIF4G3 TLR2 FGD4 ELMO1 ORMDL1 ATP11B THADA NLRP3 RASSF3 CBL KDM2A ZNF518A PRKD3 TRIM33 IQSEC1 MARK3 CYFIP2 LRRC8C ELL2 ARAP2 CPPED1 YTHDF3 GNAQ POU2F1 NFAT5 PLEKHA7 FRMD4B CD163 ZNF217 DYM FAM53B IFNAR2 PIP5K1B WDFY3 BRWD1 LARP4B SPPL3 TNFAIP8 MOB3B HMGB2 DENND6A ZHX2 SIRPD COMMD10 SRGN SHLD2 RAP1B STIM1 TMEM164 CDK11B BTRC MAPKAP1 NEK7 VCAN ATL2 GDAP2 NIPBL CPSF6 RNF144B PLCG2 LNPEP BTAF1 SRBD1 ANKRD44 AGO4 XRCC5 AUTS2 FOXO1 TRAF3 SHOC2 PIKFYVE AQR RBM6 CHD9 AMBRA1 FOXO3 SSBP2 RAB10 XRCC4 MICU2 MBNL2 TANK SAP30 PTPRJ SEC24B TAFA2 TRRAP MAP4K5 LCP1 PLCL2 IRAG2 S100Z PRR14L GALNT2 UTY ZFC3H1 COX7C DYRK1A TCF4 KPNA1 TBC1D9 NRDC FBXO42 ARFGEF1 SIK3
Column: 41392_2023_1641_MOESM7_ESM.xls-Sheet_2-names
Caption: myeloid cells. Four monocyte subtypes were identified in this study (Mono_CD14, MDSCs, Mono_C1QA and Mono_CD14_CD1**6**)  Supplementary Table 6

Paper: PMC10582072 (part 1 of 2)
